Paper: PMC4278330
Gene lists read by software from the paper's tables and supplementary files (Rummagene). Names were converted to human gene symbols, whatever the organism studied; row order is not kept.

Column: oncoscience-01-0540.nxml--Gene
Caption: In total, SD≥6 months or PR was achieved in 1**4**  Gene mutation status and responseMutantEGFRBRAFKRASP53PIK3CAPTENFBXW7APC
Genes (8): APC, BRAF, EGFR, FBXW7, KRAS, PIK3CA, PTEN, TP53
